Paper: PMC9146652
Gene lists read by software from the paper's tables and supplementary files (Rummagene). Names were converted to human gene symbols, whatever the organism studied; row order is not kept.

Column: molecules-27-03194.nxml--Family
Caption: relevant literature that deals with these markers and their mechanisms of action. Presented in **Table 1**  Inflammatory molecules and their functions [13]IL-1IL-4IL-6CXCIL-10IL-12TNFINFTGF
Genes (6): IL1B, TNF, IL10, IL6, CBLIF, IL4
